Paper: PMC4852903
Gene lists read by software from the paper's tables and supplementary files (Rummagene). Names were converted to human gene symbols, whatever the organism studied; row order is not kept.

Column: pone.0154555.s009.docx-0-Symbol
Caption: the heat-shocked vs sham-exposed cells can be found in the supplementary information (S1 and **S2**)  Complete list of significant genes changing in Jurkat cells exposed to nsEP.Genes were selected based on log ratio (≥2, or ≤ -2) and with a p-value of ≤ 0.05.(DOCX)  Click here for additional data file
Genes (241): A2M, ABCA10, ABCB5, ADAM2, ADAM30, ADAM33, ADAMTS16, AFF3, AHI1, AIG1, AKAP12, AKR1C2, ANXA2, AP1G2, APOB, ARHGAP35, ARHGAP5, ARHGEF10, ATF3, ATP6V0A4, ATR, AUH, BHLHE40, BLNK, BLZF1, BTRC, C1RL, C6orf52, CACNA1D, CAD, CCNC, CD69, CDH26, CDKN2B, CFAP206, CFAP97, CHRNB4, CLCN4, CLIC4, CLIC5, CLN6, CLNK, CNN3, CNTNAP4, COBLL1, COL1A1, COPZ2, CP, CR1L, CREG2, CSGALNACT2, CTPS2, CXCL11, DACH1, DARS1, DDAH1, DDX31, DDX5, DENND4C, DENR, DIAPH3, DKK3, DLGAP1, DMD, DRC11, DUSP16, EDIL3, EDRF1, EGR1, EGR2, EGR3, EGR4, EPS8L3, ESRRG, ESX1, EVA1C, FERMT1, FMNL2, FNTA, FOS, FOSB, FOXE1, FRS2, GAB2, GABRA3, GGNBP2, GID4, GJB3, GLIS1, GLP1R, GLRA2, GLRA3, GM2A, GNA11, GNAO1, GNB5, GPR75, GRM3, GRTP1, GUCY2C, GYPE, GYS2, H2AC8, HAPLN1, HARS2, HEPHL1, HIVEP2, HLA-DPA1, HLF, HNMT, HOMER1, HOXD13, HPSE2, HS6ST3, HTR2A, ICOS, ID4, IGF1, IL23R, JUN, KCND3, KCNE3, KCNK13, KCNN3, KIDINS220, KLC1, KLF4, LAMB4, LATS1, LDLR, LHX2, LIFR, MAP2K5, MBL2, MBNL1, MDGA2, MICAL3, MIPOL1, MPRIP, MS4A6A, MSRA, MT1G, MTA3, MUC4, MYL2, NAAA, NDUFA10, NEK9, NOG, NOL4, NPFFR2, NRDE2, NRIP1, NRP2, NT5E, NUP42, NUSAP1, OLIG3, OR2W1, OSBPL10, P2RX1, P2RY12, PAQR9, PBOV1, PBX3, PCDH17, PDE4D, PDE5A, PDS5B, PHACTR2, PHOSPHO1, PIAS2, PIGA, PLOD2, PMP2, POLA1, PPARA, PPP1R15A, PRIM2, PRKAA1, PSD3, PTPN12, PURB, QKI, RBMS3, REPS1, RERE, RGS16, RGS2, RICTOR, RNF141, RSU1, SASH1, SCML1, SEC31A, SERP2, SERPINB6, SESN3, SH2D1B, SHPK, SLC13A3, SLC22A16, SLC4A7, SLC5A12, SLC7A10, SNRPN, SNTG2, SRGAP3, SRSF11, SRSF3, ST8SIA2, SULT1E1, SVIL, SYNRG, TACC1, TBL1X, TBX2, TBX3, TMEM171, TMEM176B, TMPO, TP63, TRAFD1, TSEN54, UBE3B, UMODL1, USP15, VEGFA, VEPH1, WDR41, ZBTB1, ZDHHC11, ZEB2, ZKSCAN7, ZNF219, ZNF236, ZNF354C, ZNF395, ZNF404, ZNF664, ZNF71
